Paper: PMC12219320
Source: Rummagene, which extracts columns of genes from supplementary tables. Genes are given as human symbols even where the study used another organism, and not in the table's order.

Column: 13058_2025_2074_MOESM1_ESM.pdf-1-Target
Genes (6): GAPDH, MUCL1, S100A8, S100A9, SERPINB5, STAT3
